Paper: PMC10697876
Gene lists read by software from the paper's tables and supplementary files (Rummagene). Names were converted to human gene symbols, whatever the organism studied; row order is not kept.

Column: 13402_2023_839_MOESM1_ESM.docx-3-Primer_sequences_used_for_real-time_PCR
Caption: To explore whether miR-**1**  Supplementary file1 (DOCX 1161 KB)
Genes (15): ALKBH5 CARD11 CCL2 CXCR3 FTO GAPDH GZMK HNRNPA2B1 ICOS IL10 IL6 METTL14 METTL3 STAT4 WTAP
